Source: Rummagene, which extracts columns of genes from supplementary tables. Genes are given as human symbols even where the study used another organism, and not in the table's order.

Genes (1946): AADAC AAGAB AAMDC AARSD1 ABCA5 ABCB7 ABCC3 ABCC5 ABCC8 ABHD12 ABHD18 ABHD2 ABLIM1 ACAD10 ACADM ACADVL ACAT1 ACO2 ACOX1 ACSL1 ACSL3 ACTB ACTG1 ACTN4 ACTR2 ACTR3 ACVR1 ACYP2 ADA ADA2 ADAM15 ADGRV1 ADH1C ADHFE1 ADIRF ADPRS ADRM1 ADSS2 AFTPH AGR2 AGR3 AHCYL2 AHNAK AIDA AIFM1 AIMP1 AK1 AK2 AKAP1 AKAP9 AKIP1 AKR1B1 AKR1B10 AKR1C1 AKR1C3 AKR7A2 AKR7A3 ALDH18A1 ALDH1A1 ALDH2 ALDH3A1 ALDH3A2 ALDOA ALKBH2 AMN AMY2B ANAPC11 ANAPC15 ANAPC5 ANAPC7 ANGPTL3 ANK2 ANK3 ANKLE2 ANKRD16 ANKRD17 ANKRD36C ANKRD9 ANO1 ANP32B ANXA10 ANXA11 ANXA2 ANXA4 ANXA5 AP1S1 AP2A1 AP2S1 AP3S2 AP5M1 APLP1 APOH APOO APP APPBP2 AQP4 AQP5 AREG ARF5 ARGLU1 ARHGAP18 ARHGAP24 ARHGAP32 ARHGAP35 ARHGEF10L ARHGEF19 ARID4B ARL14 ARL16 ARL2 ARL3 ARL4A ARL6IP1 ARMC7 ARMCX3 ARMCX6 ARPC1A ARPC2 ARPP19 ARRB2 ARRDC4 ASAH1 ASAH2 ASAP2 ASF1B ASH1L ASRGL1 ATAD5 ATF3 ATF4 ATF5 ATG3 ATL2 ATMIN ATN1 ATOX1 ATP13A1 ATP1A1 ATP1B1 ATP2A3 ATP4A ATP4B ATP5F1A ATP5F1B ATP5F1C ATP5F1D ATP5F1E ATP5IF1 ATP5MC1 ATP5MC2 ATP5MC3 ATP5ME ATP5MF ATP5MG ATP5MGL ATP5MJ ATP5MK ATP5PD ATP5PF ATP5PO ATP6AP1 ATP6V0B ATP6V0E2 ATP6V1B2 ATP6V1D ATP6V1F ATP6V1G1 ATP6V1H ATXN10 ATXN3 AUP1 AURKAIP1 AURKB AZGP1 B3GNT7 B4GALNT2 B4GALNT3 BACC1 BAD BAG5 BAK1 BANF1 BASP1 BBLN BBX BCAM BCAP29 BCAR1 BCAS1 BCL7A BCORL1 BECN1 BEND5 BEX1 BEX2 BEX3 BEX4 BEX5 BIRC3 BIRC5 BLOC1S1 BLTP1 BLVRA BLVRB BNIP3 BOLA2B BOLA3 BRI3BP BSG BSPRY BTBD3 BTG1 BTG2 BTG3 BTN3A2 BUB3 C11orf58 C12orf75 C15orf61 C16orf89 C19orf33 C1GALT1 C1orf122 C1orf56 C2CD2 C2CD4B C2orf76 CA2 CA8 CACUL1 CACYBP CADM1 CADPS CALM1 CALM2 CALM3 CALR CAMK1D CAMK2B CAMK2D CAMKK2 CAP1 CAPG CAPN13 CAPN8 CAPN9 CAPS CARHSP1 CARS2 CAST CASZ1 CATSPER2 CAVIN3 CBFA2T2 CBFB CBR1 CBX1 CBX3 CBX5 CBX6 CCDC174 CCDC22 CCDC25 CCDC34 CCKBR CCND1 CCNG2 CCNJL CCPG1 CCT4 CD164 CD24 CD2AP CD2BP2 CD320 CD47 CD59 CDC42EP1 CDC42EP3 CDC42EP5 CDC5L CDH6 CDKN1C CDKN3 CEBPB CEBPD CELF4 CENPF CENPW CEP126 CEP15 CEP57 CEP97 CERK CERS4 CETN2 CFAP97 CFL1 CHAC1 CHCHD10 CHCHD2 CHD4 CHGA CHGB CHIA CHST12 CIAO2A CIAO2B CIAPIN1 CIB1 CIRBP CISD1 CISD3 CKB CKLF CKM CKMT2 CKS1B CKS2 CLCC1 CLDN10 CLDN18 CLDN4 CLIC1 CLIC6 CLK3 CLMN CLN5 CLPS CLSTN1 CLTB CLTC CLU CMBL CMC2 CMIP CMTM6 CMTR2 CNIH4 CNKSR3 CNOT1 CNTLN COA1 COA3 COA4 COA8 COBLL1 COG4 COL6A1 COMMD4 COMMD9 COPS5 COPS8 COPS9 COQ10A COTL1 COX11 COX17 COX20 COX4I1 COX5A COX5B COX6A1 COX6B1 COX6C COX7A2 COX7B COX7C COX8A COXFA4 COXFA4L3 CPA2 CPE CPQ CPSF1 CPTP CRADD CRCP CREB3L4 CRELD1 CRELD2 CREM CRIP1 CRIP2 CSNK1E CSRP1 CST3 CSTA CSTB CTNNA1 CTNNAL1 CTNND1 CTR9 CTSB CTSC CTSD CTSE CTSF CTSL CTSS CTSZ CUEDC2 CUTA CXXC1 CXXC5 CYB5A CYB5R1 CYBA CYBRD1 CYC1 CYFIP1 CYFIP2 CYLD CYP20A1 CYP2C18 CYP2R1 CYP2S1 CYP3A5 CYSTM1 DAPK3 DAZAP1 DAZAP2 DBI DBN1 DBT DCTPP1 DCUN1D1 DCXR DDAH2 DDOST DDX17 DDX39B DDX3X DDX5 DECR1 DEDD2 DEFB1 DEK DEMA1 DEPP1 DGCR6L DGCR8 DGKD DHCR24 DHPS DHRS4 DHRS4L2 DHRS7 DHX15 DHX29 DHX30 DHX8 DIAPH3 DIP2B DIRAS3 DLGAP4 DLST DMAC2 DMAP1 DMKN DMPK DMXL2 DNAJA1 DNAJA2 DNAJA3 DNAJB4 DNAJB6 DNAJC1 DNAJC15 DNAJC7 DNASE1 DNER DNM1L DNMT1 DNMT3A DNPH1 DNTTIP1 DOLPP1 DPEP1 DPP6 DRC8 DSP DTD1 DTYMK DUSP1 DUSP15 DUSP26 DUSP4 DUT DYNC1LI2 DYNC2I2 DYNLL1 DYNLL2 DYNLRB1 DYNLT1 EBP ECE1 ECHDC3 ECI2 EDEM3 EEA1 EFHD2 EFNB2 EGR1 EI24 EID1 EIF1 EIF1AD EIF2B4 EIF3B EIF3J EIF4A2 EIF4EBP1 EIF4G2 EIF5A EIF5A2 EIF5B ELAPOR1 ELF2 ELMO3 ELOB ELP2 EMC4 EMC7 ENDOV ENO1 ENOSF1 ENPP2 ENSA EPB41L1 EPC1 EPCAM EPHB3 EPHX1 ERCC6L2 ERI3 ERLN ERMP1 ERO1B ERP27 ERRFI1 ESD ESRRA ESRRG ETFB ETNK1 ETS2 EVA1A EWSR1 EXOC1 EXOC7 EZR F10 F8A1 FABP5 FAF1 FAM110B FAM120A FAM161A FAM162A FAM171B FAM177B FAM234A FAM3B FAM3C FAM53B FAM53C FANCF FAR1 FASTKD2 FAT1 FAXDC2 FBH1 FBLIM1 FBXL15 FBXO11 FBXO2 FBXO8 FCGBP FCGRT FDPS FGA FGD4 FGD6 FGF14 FGFR1 FGL1 FILIP1L FKBP11 FKBP1A FKBP1B FKBP5 FLCN FLNB FMNL2 FMOD FN3K FNDC3B FOS FOSB FOXA2 FOXP1 FTH1 FUNDC2 FUT2 FUT9 FXYD3 FXYD4 FZD3 G0S2 GABARAP GABARAPL1 GABARAPL2 GADD45B GALE GALNT12 GALNT6 GALNT7 GAPDH GARRE1 GATAD2B GCA GCAT GCC2 GCFC2 GCHFR GCNT1 GCNT2 GDAP1 GDF15 GDI1 GET1 GFRA3 GGCT GHITM GIPC2 GK GKN1 GKN2 GLG1 GLI4 GLOD4 GLRX GLRX3 GLRX5 GLYR1 GMDS GMPR GNAS GNB1 GNG4 GNG5 GNS GOLGA2 GOLGA8A GOLM1 GOT1 GPAT3 GPATCH8 GPR107 GPR155 GPR160 GPRC5C GPT2 GPX1 GPX2 GPX4 GRAMD1A GRHL1 GRHPR GRSF1 GSN GSPT1 GSR GSTA1 GSTA2 GSTK1 GSTM3 GSTP1 GTF2A1 GUCY1A1 GXYLT1 GYG1 H1-10 H1-2 H2AX H2AZ1 H2AZ2 H2BC21 H3-3A H3-3B H4C3 HACD1 HACD3 HADH HADHB HAGH HAUS2 HCFC1 HCFC1R1 HDAC2 HDAC7 HDC HDGF HEBP2 HELLS HEPACAM2 HERC1 HERPUD1 HES6 HIGD1A HIGD2A HIKESHI HINT1 HIPK2 HIRIP3 HK1 HLA-A HLA-E HLA-G HMCES HMGA1 HMGB1 HMGB2 HMGB3 HMGN1 HMGN2 HMGN3 HMGN5 HMOX2 HNRNPA1 HNRNPA2B1 HNRNPA3 HNRNPAB HNRNPC HNRNPD HNRNPF HNRNPH1 HNRNPM HNRNPR HNRNPU HNRNPUL2 HOOK1 HP1BP3 HPGD HPN HPRT1 HRH2 HS3ST1 HSBP1 HSD17B10 HSP90AA1 HSP90B1 HSPA1B HSPA2 HSPA8 HSPE1 HSPG2 HYOU1 IAH1 ICA1 ID1 ID3 ID4 IDH2 IDH3B IDH3G IDNK IDS IER2 IER3 IFI27 IFI27L2 IFI6 IFRD1 IGFBP2 IGFBP5 IGFBP7 IGSF3 IGSF8 IL17RC IL1R2 IL20RA ILF2 ILF3 IMMP1L IMMT IMPA1 IMPA2 INF2 ING2 ING4 INPPL1 INSIG1 INSIG2 INSM1 INSR INTS13 IQGAP1 IRF2 IRS2 ISCA1 ISCU ISG20 ISOC2 ISY1 ITFG1 ITGB3BP ITGB4 ITGBL1 ITM2C ITSN1 IVNS1ABP JADE1 JAG1 JARID2 JPT1 JUN JUNB JUP KALRN KARS1 KCNE2 KCNH6 KCNJ16 KCNK1 KCNK3 KCNQ1 KCTD12 KCTD9 KGD4 KHSRP KIAA0232 KIAA2013 KIDINS220 KIF1A KIRREL2 KLC1 KLF11 KLF13 KLF2 KLF4 KLHDC2 KLHL24 KLK11 KPNA4 KPNB1 KRAS KREMEN1 KRT18 KRT19 KRT8 KTN1 LACTB2 LAD1 LAMB3 LAMTOR4 LAMTOR5 LAPTM4A LASP1 LBR LCORL LDHA LDHB LDLR LDOC1 LFNG LGALS1 LGALS3 LGALS3BP LGALS4 LGALS9 LGALS9C LGMN LHB LHX5 LIFR LIMA1 LIMS1 LIPF LIPH LLGL2 LMBR1 LMNA LMNB1 LMO4 LMO7 LPCAT4 LRRFIP1 LRSAM1 LSM2 LSM4 LSM5 LSM7 LSM8 LTF LUC7L3 LY6H LYPD6B LYRM4 LYZ LZIC LZTS1 MACF1 MACO1 MACROH2A1 MAD2L2 MAEA MAFF MAGED1 MAGED2 MAGEF1 MAL2 MANF MAOA MAOB MAP2K7 MAP7D1 MAPK3 MAPK9 MARCKSL1 MAST4 MAZ MBD1 MCEE MCL1 MCM3 MCM7 MCOLN3 MCRIP1 MCRIP2 MDH1 MDH2 MDK MDM4 ME3 MEAF6 MECP2 MED11 MED25 MEGF9 MEIS2 MET METTL26 MGAT4A MGAT4B MGST2 MGST3 MICOS10 MIF MIGA1 MIS18A MKI67 MKKS MKNK1 MKRN1 MLPH MMADHC MMS19 MON1A MON1B MORF4L2 MOSPD3 MPC1 MPC2 MPHOSPH9 MPP7 MPRIP MPST MPZL1 MRFAP1 MRPL12 MRPL13 MRPL15 MRPL16 MRPL17 MRPL23 MRPL3 MRPL32 MRPL34 MRPL37 MRPL41 MRPL49 MRPL51 MRPL53 MRPL54 MRPL58 MRPS12 MRPS15 MRPS16 MRPS21 MRPS25 MRPS31 MRPS34 MRPS35 MRS2 MS4A8 MSI2 MSMB MSRA MT-CO1 MT-CO2 MT-CO3 MT-CYB MT-ND1 MT-ND2 MT-ND3 MT-ND4 MT-ND4L MT-ND5 MT-ND6 MT1E MT1F MT1G MT1H MT1M MT1X MT2A MTCH1 MTFP1 MTHFD2 MTLN MTSS1 MTURN MUC1 MUC5AC MUC6 MUCL3 MUS81 MVP MYDGF MYEF2 MYH9 MYL12A MYL12B MYL6 MYL6B MYLIP MYORG MZT2A MZT2B N4BP2L1 N4BP2L2 NAA20 NAA35 NAAA NAE1 NAGK NAGPA NAP1L1 NAP1L4 NAPRT NASP NAXE NBDY NBL1 NCK2 NCOR1 NDFIP1 NDRG2 NDUFA1 NDUFA12 NDUFA2 NDUFA3 NDUFA6 NDUFA7 NDUFA8 NDUFA9 NDUFAB1 NDUFAF1 NDUFAF3 NDUFB10 NDUFB11 NDUFB2 NDUFB3 NDUFB4 NDUFB5 NDUFB7 NDUFB8 NDUFB9 NDUFS1 NDUFS4 NDUFS5 NDUFS6 NDUFS8 NECAB3 NECTIN2 NEMF NET1 NEURL1 NFASC NFAT5 NFATC2IP NFE2L2 NFIB NFU1 NHERF1 NICOL1 NIN NIPA1 NIPAL2 NIPSNAP1 NIPSNAP3A NIT1 NKX6-2 NLN NMT1 NMU NNT NONO NOP56 NOVA1 NPC2 NPW NQO1 NR1H2 NR2F2 NR4A1 NR4A2 NRIP1 NRSN1 NSA2 NSD2 NSFL1C NT5C NT5C3A NT5C3B NTN4 NUCB2 NUCKS1 NUCLEOLIN NUDT14 NUDT16L1 NUDT5 NUP160 NUP62 NUPR1 NUSAP1 OAT ODAM OFD1 OGA ORM2 ORMDL1 ORMDL2 OS9 OSBP OSBPL7 OSGEP OST4 OTULINL P4HA1 P4HTM PA2G4 PABPC1 PACS2 PAFAH1B1 PAFAH1B3 PAGR1 PAIP2 PAK1 PANK1 PAQR8 PARD6A PARK7 PARP1 PARP14 PARVB PAXX PBRM1 PBX1 PBXIP1 PCDH9 PCLAF PCLO PCM1 PCNA PCSK1N PCSK2 PCSK7 PDCD4 PDCD6IP PDE4C PDHA1 PDIA2 PDIA3 PDK4 PDLIM4 PDLIM5 PDRG1 PDSS2 PDXK PDZRN3 PER1 PET100 PFDN2 PFKL PFN1 PFN2 PGA3 PGA4 PGA5 PGAM1 PGAP2 PGAP4 PGC PGK1 PGRMC2 PHB2 PHGR1 PHIP PHLDA1 PIGR PIH1D1 PIK3C2G PIM1 PIN1 PINK1 PITHD1 PITPNM2 PJA2 PKIB PKIG PKM PKP3 PLA2G10 PLAA PLAAT4 PLAC8 PLCXD2 PLEKHA2 PLEKHB1 PLEKHJ1 PLIN5 PLK3 PLOD2 PLP2 PLS3 PLXNB2 PNISR PNPO PNPT1 PODXL2 POFUT1 POGZ POLD2 POLD4 POLE4 POLR2C POLR2G POLR2K POLR3GL POP5 POP7 PPARA PPARGC1B PPDPF PPIA PPIF PPM1K PPP1CA PPP1R14B PPP1R16A PPP1R21 PPP2R3B PPP3CA PPP4C PPP5C PPP6R3 PRDM2 PRDX1 PRDX2 PRDX3 PRDX4 PRDX5 PREPL PRKAG2 PRKCA PRKCD PRKDC PRMT2 PROX1 PRR13 PRRC2C PRSS23 PRXL2A PSAP PSAPL1 PSCA PSEN2 PSIP1 PSMA1 PSMA7 PSMB10 PSMB2 PSMB3 PSMB8 PSMC3 PSMD2 PSMD4 PSME2 PSMG1 PTER PTF1A PTGES2 PTGES3 PTGR3 PTMA PTMS PTOV1 PTP4A1 PTPRA PTPRF PTPRH PTPRN PTPRS PTPRZ1 PTTG1 PTTG1IP PUF60 PURA PWWP2A PXK PXN PYCARD PYCR2 QDPR QSOX1 R3HCC1 RAB11A RAB11FIP1 RAB11FIP2 RAB17 RAB18 RAB27A RAB27B RAB3C RAB3IP RAB4A RAB4B RAB5B RAC1 RAD21 RAD51AP1 RAF1 RAMP1 RAN RANBP1 RAP1GAP RAP1GAP2 RAP2B RARS1 RASEF RASSF10 RASSF6 RBBP4 RBBP7 RBBP9 RBM12B RBM17 RBM23 RBM33 RBM7 RBM8A RBP1 RBPJL RBX1 RCAN3 RCC1L REEP3 REG1A RELCH REP15 RERE RETSAT REV3L RFC1 RFLNA RFX6 RGMB RGS2 RHBDD1 RHEB RHOA RHOB RHOT2 RIC3 RIC8A RICTOR RIPK4 RIT1 RMDN1 RNASE1 RNASEH2A RNF10 RNF149 RNF170 RNPS1 ROGDI RPA2 RPA3 RPL12 RPL13A RPL17 RPL18A RPL22 RPL22L1 RPL23 RPL23A RPL26 RPL27 RPL27A RPL28 RPL29 RPL3 RPL30 RPL31 RPL32 RPL34 RPL35 RPL36 RPL36A RPL37 RPL37A RPL38 RPL39 RPL39L RPL5 RPL7A RPL8 RPL9 RPLP2 RPRD1A RPRML RPS10 RPS11 RPS12 RPS13 RPS14 RPS15A RPS16 RPS17 RPS2 RPS20 RPS21 RPS23 RPS24 RPS25 RPS27 RPS28 RPS29 RPS3 RPS3A RPS6 RPS7 RPS8 RPSA RPUSD3 RRM1 RRP7A RSBN1 RSF1 RSRC1 RTBDN RTL8B RTL8C RUFY1 RUNDC3A RUNX1T1 RUVBL2 RXRB S100A11 S100A14 S100A16 S100A6 S100P SAFB SAFB2 SARAF SBDS SBNO1 SCAF11 SCAND1 SCD SCG2 SCG3 SCG5 SCGB2A1 SCGN SCN8A SCOC SCPEP1 SDC1 SDCBP2 SDF2 SDF2L1 SDHA SDHB SDHC SDR39U1 SEC11A SEC11C SEC14L1 SEC61G SEC62 SECISBP2 SECISBP2L SELENBP1 SELENOK SELENOM SELENOP SELENOW SEMA4F SERBP1 SERF2 SERGEF SERINC1 SERINC3 SERPINA1 SERPINB1 SERPINB6 SERTAD3 SEZ6L2 SFN SFPQ SFRP5 SFXN1 SFXN4 SGK1 SH3BGRL SH3BGRL2 SH3BGRL3 SH3GL1 SHC1 SHMT2 SIVA1 SKA2 SKIC8 SLBP SLC12A2 SLC16A1 SLC16A7 SLC18A1 SLC18A2 SLC1A5 SLC22A15 SLC22A17 SLC25A11 SLC25A24 SLC25A3 SLC25A36 SLC25A4 SLC25A5 SLC26A6 SLC26A7 SLC29A4 SLC2A12 SLC2A8 SLC35B2 SLC35E3 SLC35H1 SLC38A1 SLC38A11 SLC39A11 SLC39A6 SLC3A2 SLC44A1 SLC44A2 SLC4A2 SLC60A1 SLC60A2 SLC61A1 SLC67A1 SLC7A5 SLC7A8 SLC9A1 SLCO3A1 SLIRP SLK SLPI SMARCA2 SMARCC2 SMC3 SMC4 SMIM1 SMIM14 SMIM20 SMIM22 SMIM24 SMIM3 SMOC2 SMPD1 SMS SMTN SMYD2 SMYD3 SNAPC2 SNAPC3 SNRNP25 SNRPB SNRPD1 SNRPD2 SNRPD3 SNRPF SNRPG SNRPN SNW1 SNX1 SNX19 SNX4 SNX6 SOCS2 SOD1 SORBS2 SOSTDC1 SOX12 SOX2 SOX21 SOX4 SOX9 SPAG9 SPATS2L SPCS1 SPCS2 SPDEF SPECC1 SPEN SPG21 SPINK1 SPINT1 SPINT2 SPON2 SPRY1 SPSB3 SPTBN1 SPTLC2 SPTSSB SRD5A1 SRP14 SRP9 SRPK2 SRSF2 SRSF3 SSBP4 SSH3 SSR2 SSTR2 ST14 ST18 ST6GAL1 ST6GALNAC1 ST7L STARD10 STARD7 STK11 STK24 STK3 STMN1 STMN2 STMN3 STMP1 STN1 STX17 STX3 STXBP2 STXBP5 SUCLG1 SUCLG2 SUCO SULT1B1 SULT1C2 SULT2A1 SUMO3 SUN1 SUPV3L1 SV2C SVBP SVIP SYNC SYNGR1 SYNJ2BP SYNPO SYPL1 SYT14 SYTL2 TACC1 TAF15 TAGLN2 TARS1 TAX1BP1 TAX1BP3 TBC1D14 TBC1D24 TBC1D8 TBCA TBPL1 TCEA3 TCEAL2 TCEAL3 TCEAL9 TCTN1 TDP2 TEAD1 TERF2IP TES TESC TFDP1 TFF1 TFF2 THAP2 THAP5 THAP6 THOC5 THRAP3 THSD4 THUMPD3 TIFA TIGD5 TIMM10 TIMM13 TIMM17A TIMM8B TIMP1 TK1 TKT TLE1 TLE5 TLK1 TM7SF2 TMBIM6 TMED10 TMED2 TMED6 TMEM106C TMEM126A TMEM147 TMEM14B TMEM160 TMEM161B TMEM170A TMEM171 TMEM176A TMEM176B TMEM192 TMEM238L TMEM33 TMEM41B TMEM53 TMEM54 TMEM59 TMEM60 TMEM63A TMEM63B TMEM69 TMEM9 TMEM97 TMPO TMPRSS2 TMSB10 TMSB4X TNFRSF10B TNFRSF21 TNFSF15 TNRC6A TNRC6B TOB1 TOMM5 TOP2A TOP2B TPD52 TPGS2 TPH1 TPI1 TPM1 TPM3 TPM4 TPT1 TPX2 TRA2B TRAF4 TRAPPC2 TRAPPC4 TRIM28 TRIM33 TRIM50 TRIM56 TRIOBP TRMT11 TRNP1 TSC22D3 TSEN15 TSEN54 TSPAN1 TSPAN15 TSPAN3 TSPAN8 TSPO TSR2 TSSC4 TST TSTD3P TTC17 TTC32 TTLL1 TTLL7 TUBA1A TUBA1B TUBA1C TUBB TUBB2A TUBB2B TUBB4B TUFM TUG1 TUSC3 TXN TXN2 TXNDC17 TXNL4A TYMS TYW3 U2SURP UBA1 UBA52 UBALD2 UBB UBC UBE2C UBE2D3 UBE2D4 UBE2G2 UBE2N UBE2R2 UBE2T UBIAD1 UBL5 UBR3 UBXN1 UCP2 UFD1 UGGT2 UGP2 UNG UPF3B UQCC2 UQCC5 UQCR10 UQCR11 UQCRB UQCRC1 UQCRC2 UQCRH UQCRHL UQCRQ UROD USF3 USP11 USP16 USP38 USP4 VAMP2 VAMP5 VAMP8 VAPA VASP VDAC1 VDAC3 VEGFA VIL1 VILL VIM VMP1 VPS29 VPS35 VPS36 VSIG1 VSIG2 VSTM2L WBP2 WDR1 WDR70 WDR83OS WFDC2 WIPF2 WIPF3 WRNIP1 WSB1 WSB2 WWC2 WWP1 XBP1 XPC XRCC5 XRCC6 XYLT2 YDJC YIF1B YIPF5 YPEL3 YWHAB YWHAE YWHAH YWHAQ YWHAZ ZBED11 ZBTB16 ZBTB20 ZBTB22 ZBTB7A ZDHHC17 ZDHHC24 ZFP36L1 ZFP36L2 ZFP91 ZKSCAN1 ZMAT3 ZNF160 ZNF205 ZNF219 ZNF268 ZNF280D ZNF3 ZNF302 ZNF326 ZNF331 ZNF347 ZNF397 ZNF428 ZNF44 ZNF493 ZNF503 ZNF626 ZNF629 ZNF701 ZNF75A ZNF785 ZNF83 ZNF91 ZNG1A ZNG1E ZRANB2 ZSCAN16 ZSCAN18 ZSCAN26 ZSCAN29 ZWINT
Column: 41467_2022_33165_MOESM2_ESM.xlsx-Ex_vivo_gastric_units-List_of_gene_markers_characteristic_of_each_cluster_in_the_ex_vivo_gastric_units
Caption: on the epithelial cell adhesion molecule (EpCAM), 3D organoids and 2D monolayers, and profiled **1**  Supplementary Dataset 1

Genes (443): ACAT2 ACSL5 ACTB ACTG1 ADH5 ADI1 ADIRF AGR2 AK1 AKAP9 ALDH1A1 ALDH3A1 ALDOA ANKRD36C ANXA2 ANXA3 ANXA4 AOC1 APP APRT ARL6IP1 ARLN ASCL1 ASCL2 ASF1A ATP5F1B ATP5F1D ATP5MC1 ATP5MC3 ATP5ME ATP5MF ATP5MG ATP5MJ ATP5PB AURKAIP1 AVIL AZGP1 B3GNT2 BAZ1A BIK BMP4 BNIP3 BNIP3L BPIFB1 BRD3 BRI3 C11orf58 C12orf75 C18orf32 C1QBP CA2 CA9 CACNA1A CALM1 CALM2 CALM3 CALR CAPG CAPN12 CAVIN3 CBFA2T2 CBX1 CCNG1 CCNI CCZ1B CD24 CD74 CENPW CFB CFL1 CHCHD2 CHD6 CHLSN CIB1 CIRBP CKB CKS2 CLDN2 CLDN4 CLU CNBP COMTD1 COPE COX17 COX8A COXFA4 COXFA4L2 CRIP1 CRIP2 CSTB CSTF3 CTNNB1 CTTNBP2NL CWC27 CXCL17 CYC1 CYP3A5 CYSTM1 DARS1 DBI DDAH2 DDX21 DDX5 DECR1 DEK DHCR24 DHRS3 DNPH1 DYNC1I2 DYNC2I2 DYNLL1 EBP EGLN3 EIF1 EIF4A2 EIF4G2 EIF5 EIF5A EIF5AL1 ELAPOR1 ELF3 ENO1 ENY2 ERH ERO1A ETS2 ETV5 ETV6 FABP5 FADS2 FAM162A FASN FDFT1 FDPS FHL2 FKBP1A FKBP2 FOXI1 FTH1 FTL GABARAP GADD45A GAPDH GDF15 GGH GNA12 GOSR1 GPC4 GPI GSTA1 GSTP1 GTF2I H2AZ1 H2AZ2 H3-3A H3-3B H4C3 HEPACAM2 HES6 HLA-A HMG20B HMGB1 HMGB2 HMGCS1 HMGN1 HMGN2 HMGN5 HNRNPA1 HNRNPA2B1 HNRNPA3 HNRNPAB HNRNPM HPCAL1 HSP90AA1 HSP90B1 HSPE1 ID2 IDH1 IDI1 IFI27 IFITM2 IFNGR2 IFT20 INSIG1 INSM1 IP6K2 IRAG2 JPT1 KIT KMT2A KRT10 KRT19 KRT8 LCN2 LDHA LEMD1 LFNG LGALS1 LGALS4 LIMD2 LIPF LMAN1 LMAN2 LMNA LSM3 LSM4 LSM5 LSM7 LYZ MACROH2A1 MAN1A1 MANF MAOB MAPKAPK5 MARCKS MARCKSL1 MCM7 MDK MDM4 METAP2 MGST1 MGST3 MIA MICOS10 MIF MPZL2 MRPL12 MSMO1 MT-CYB MT-ND1 MT1X MTF2 MTLN MUC1 MUC5AC MUC6 MYDGF MYL12B MYL6 MZT2B NAA38 NARF NDRG1 NDUFA11 NDUFA13 NDUFA2 NDUFAB1 NDUFB4 NDUFB6 NDUFB8 NDUFC2 NDUFS5 NDUFS6 NDUFS8 NHP2 NICOL1 NIPSNAP1 NME1 NMU NONO NQO1 NR0B2 NREP NUCKS1 NUCLEOLIN NUDC OAZ1 ODAM OSBPL2 P4HA1 PABPC1 PBX1 PCLAF PDIA3 PDIA4 PDIA6 PET100 PFDN5 PFKP PFN1 PGC PGK1 PGM1 PHGDH PIGR PIM3 PKM PLEKHJ1 PLOD2 PLRG1 PNISR PNN PNRC1 POLR2K POLR2L POMP POU2AF1 PPARG PPDPF PPIA PPIB PPP1R1B PRDX1 PROX1 PRSS1 PRSS2 PSMA3 PSMA4 PSMA7 PSMB3 PSMB6 PSME2 PTMA PTMS PTTG1 QSOX1 RAD21 RAN RANBP1 RASSF6 RBBP7 RBFOX2 RBM5 RBMX RC3H1 REG1A RGS5 RNASE1 RNF128 RNF5 RNF7 RPA3 RPAIN RPL22L1 RPN2 RPS19 RPS6 RTL8C S100A4 S100A6 S100P SARNP SAT1 SAT2 SBNO1 SCARB2 SCD SDF2L1 SELENOW SERINC2 SERPINA1 SERPINB1 SF3A1 SFN SFTA2 SH3BGRL3 SKA2 SLC16A3 SLPI SMARCC2 SMC4 SNRNP200 SNRPB SNRPC SNRPD1 SNRPE SNRPF SNRPG SNRPN SNX4 SOD1 SOX4 SPATA20 SPRY1 SQLE SQSTM1 SRP14 SRP9 SRSF2 SRSF5 SRSF7 STMN1 STX8 SUMO2 SVBP SYNCRIP SYNE2 TAF1D TAGLN2 TALDO1 TESC TFF1 TFF2 TFF3 TINAGL1 TLE5 TM4SF1 TMBIM6 TMEM123 TMEM141 TMEM176A TMEM176B TMEM179B TMEM183A TMEM59 TMPO TMSB4X TNIP1 TOMM5 TPI1 TSC22D1 TSPAN8 TUBA1A TUBA1B TUBA1C TUBB TUBB2B TUBB4B TUSC3 TXN TXNIP U2AF1 UBB UBC UBE2S UFC1 UQCC2 UQCRB UQCRQ VEGFA VEZT VIM VPS13C VPS26A VPS29 WDR45B WDR83OS WFDC2 YBX1 ZG16B ZNF397 ZNF493 ZNF664
Column: 41467_2022_33165_MOESM2_ESM.xlsx-Organoids-List_of_gene_markers_characteristic_of_each_cluster_in_the_organoids
Caption: on the epithelial cell adhesion molecule (EpCAM), 3D organoids and 2D monolayers, and profiled **1**  Supplementary Dataset 1

Genes (866): AAMDC ABCC3 ABCE1 ABHD2 ABLIM1 ACTB ACTG1 ACTN4 ACYP1 ADGRF1 ADH1C ADI1 AGRN AHNAK AHR AJUBA AK1 AKR1B10 AKR1C1 AKR1C2 AKR1C3 ALDH1A1 ALDH3A1 ALYREF AMOTL2 ANKRD12 ANKRD36C ANLN ANP32B ANP32E ANXA1 ANXA11 ANXA2 ANXA3 ANXA5 AP2B1 AP2S1 APOL1 APOL6 APRT AQP5 ARHGAP11A ARHGAP18 ARL4A ARL6IP1 ASAP2 ASF1B ASNS ASPM ASS1 ATAD2 ATF3 ATP1B1 ATP1B3 ATP2B4 ATP5MC1 ATP5MC2 ATP5MF AURKA AURKAIP1 AURKB B4GALNT3 BARD1 BAX BAZ1B BCAS1 BCL2L1 BCL2L12 BIRC5 BLVRB BMP2 BOLA3 BPIFB1 BRI3 BRI3BP BRIX1 BTG1 BTG3 BUB1 BUB3 C12orf75 C19orf33 C1GALT1 C1QBP C1orf116 C6orf62 CA2 CACYBP CALM1 CALM2 CALM3 CAMK2N1 CAPN8 CARHSP1 CAT CBX3 CBX5 CCDC34 CCL26 CCNA2 CCNB1 CCNB2 CCND1 CCT6A CCT8 CD24 CD55 CD59 CD63 CD74 CDC20 CDC6 CDCA3 CDCA4 CDCA8 CDH1 CDK1 CDK4 CDK6 CDKN2D CDKN3 CDS1 CDT1 CEBPB CEBPG CENPA CENPE CENPF CENPK CENPM CENPN CENPU CENPW CEP55 CEP78 CES2 CHAF1A CHCHD10 CHCHD2 CHEK1 CHP1 CIRBP CKAP2 CKAP5 CKLF CKS1B CKS2 CLDN1 CLDN23 CLDN4 CLDN7 CLIC3 CLTB CLU CMC2 CNBP COA4 COMMD4 COPS9 COTL1 COX20 COXFA4L3 CREBRF CRYBG2 CSE1L CST3 CTH CTNNAL1 CTNND1 CTSE CWC27 CXADR CXCL3 CXCL5 CXCR4 CYCS CYP1B1 CYP2C18 CYP2S1 CYP3A5 CYSTM1 DAPK3 DAZAP1 DBF4 DBI DCK DDIT3 DEK DEPDC1 DHCR24 DHFR DHX15 DIAPH3 DLGAP5 DNAJA1 DNAJB1 DNAJC9 DNM2 DNMT1 DPYSL2 DSG2 DST DTYMK DUSP1 DUSP4 DUT DYNC2I2 EBP ECT2 EDF1 EDN2 EEF1E1 EEIG1 EFNA1 EFNB2 EHBP1L1 EIF3B EIF3I EIF4A2 EIF5A ELAPOR1 ELF3 ELOC EMP1 ENO1 ENOPH1 ENY2 EPHA2 EPS8L1 ERBIN ERH ERO1A ERRFI1 ESCO2 EXOSC8 EZH2 EZR F2RL1 F3 FA2H FABP5 FADS1 FADS2 FAM107B FAM111A FANCI FASN FBL FBLIM1 FDFT1 FDPS FEN1 FGFBP1 FLNA FLNB FNDC3B FOSL2 FOXM1 FTH1 FTL FUBP1 FUT9 FZD5 G3BP1 GADD45GIP1 GALNT3 GALNT5 GALNT6 GAPDH GCHFR GCNT3 GCNT4 GCSH GFPT1 GGCT GGH GIPC1 GKN1 GKN2 GLRX3 GLUL GMDS GNAQ GOLM1 GPR160 GPRC5A GPRC5B GPSM2 GPX1 GPX2 GSN GSTA1 GTF3A GTSE1 GULP1 H1-0 H1-10 H2AJ H2AX H2AZ1 H2AZ2 H4C3 HAUS1 HELLS HINT1 HJURP HK2 HMGA1 HMGB1 HMGB2 HMGB3 HMGCS2 HMGN1 HMGN2 HMGN3 HMMR HNMT HNRNPA1 HNRNPA2B1 HNRNPA3 HNRNPAB HNRNPD HNRNPM HNRNPR HNRNPUL1 HOOK3 HP1BP3 HPRT1 HSD17B11 HSP90AA1 HSP90AB1 HSP90B1 HSPA1A HSPA1B HSPA8 HSPB1 HSPD1 HSPE1 HSPG2 IARS1 IBTK ICMT ID1 ID2 ID3 IDH1 IDH2 IER3 IFI6 IGFBP2 IL1RN IL32 ILF2 ILF3 INF2 INO80C IP6K2 IQGAP3 ISG20 ITGA3 ITGB1 ITGB1BP1 ITGB3BP ITGB4 ITM2B ITPR3 JAG1 JUNB JUND JUP KCNE3 KHSRP KIF11 KIF1C KIF20B KIF22 KIF23 KIF2C KIF4A KIFC1 KLF2 KLF4 KLF6 KLHDC2 KPNA2 KPNB1 KRAS KRT18 KRT19 KRT7 KRT80 LAGE3 LAMA3 LAMB3 LBR LDHA LDHB LDLR LGALS1 LGALS4 LIPH LLGL2 LMNB1 LMNB2 LMO7 LPP LRRFIP1 LSM2 LSM3 LSM4 LSM5 LSM6 LSM8 LYZ MACC1 MACROH2A1 MAD2L1 MAL2 MAPK3 MCM4 MCM7 MCUB ME1 MELK METRNL METTL26 MGLL MGST3 MIA MICOS10 MIDN MIF MIMS1 MISP MKI67 MLEC MLPH MMP14 MND1 MPRIP MRPL12 MRPL3 MRPL42 MRPL51 MSMB MSMO1 MT-ATP6 MT-ND6 MT1E MT1F MT1G MT1H MT1M MT1X MT2A MTHFD1 MTHFD2 MUC1 MUC5AC MUCL3 MXD1 MYADM MYBL2 MYC MYDGF MYEOV MYH14 MYH9 MYL12A MYL12B MYL6 MYL9 MYO5B MYO6 MYRF MZT1 MZT2A MZT2B N4BP2L2 NAA38 NAP1L1 NASP NCAPD2 NCAPD3 NCAPG NCAPG2 NCAPH NDC1 NDUFAB1 NDUFB6 NDUFS5 NEK2 NFKBIA NHP2 NHSL3 NIBAN1 NME1 NMU NONO NOP53 NOP56 NOP58 NPM1 NSD2 NSRP1 NTN4 NUCKS1 NUCLEOLIN NUDC NUDCD2 NUDT1 NUDT15 NUDT21 NUDT5 NUF2 NUPR1 NUSAP1 OIP5 OSER1 OXCT1 PA2G4 PAICS PAPSS1 PAQR8 PARD6B PARK7 PARP1 PARPBP PBK PCBD1 PCK2 PCLAF PCNA PCSK7 PDCD4 PDCD5 PDE4C PDIA4 PDIA6 PDLIM4 PDLIM5 PDXK PFDN5 PFN1 PGAM1 PGC PGP PHB1 PHF19 PHGDH PHLDA1 PHLDA2 PHLDA3 PICALM PIGR PIM1 PKIB PKM PKP3 PLA2G10 PLAC8 PLCD3 PLEC PLK1 PLK4 PLP2 PLXNB2 PNN PNPLA2 POLD2 POLD3 POLE3 POLR2H POLR2K POP5 POP7 PPARD PPARG PPIA PPIB PPM1G PRC1 PRDX3 PRDX5 PRELID1 PRKAR1A PRPS2 PRR11 PRSS1 PRSS2 PRSS3 PRSS8 PSAT1 PSCA PSIP1 PSMC3 PSMD14 PSME2 PTBP1 PTGER2 PTGES3 PTMA PTPMT1 PTPRF PTTG1 PXDC1 QSOX1 RAB32 RAB40B RAB5B RACGAP1 RAD21 RAD23A RAD51AP1 RAMP1 RAN RANBP1 RASEF RBBP7 RBIS RBMS1 RBMX REG1A RETSAT RFC3 RFLNA RHEB RHNO1 RHOC RHOD RHOF RHPN2 RIOK3 RNASE1 RNASEH2A RNF128 RNF167 RNF213 RNPEPL1 RNPS1 RPA3 RPL10 RPL22L1 RPL3 RPL31 RPL35 RPL39 RPL39L RPL4 RPL5 RPL6 RPL7A RPS10 RPS14 RPS17 RPS2 RPS23 RPS27 RPS27L RPS4X RPS6KA3 RPS9 RPSA RRM1 RRM2 RTKN2 S100A16 S100A4 S100A6 S100P SAC3D1 SACK1D SAE1 SAPCD2 SAR1B SASS6 SBDS SCD SDCBP2 SDF2L1 SEC61B SEC61G SELENBP1 SELENOP SEMA3B SERBP1 SERPINA1 SERPINB1 SET SFN SGO1 SGO2 SH3BGRL3 SHCBP1 SHROOM3 SIVA1 SKA1 SKA2 SKA3 SLBP SLC12A2 SLC16A3 SLC1A5 SLC20A2 SLC25A23 SLC25A39 SLC25A5 SLC2A1 SLC38A1 SLC3A2 SLC7A11 SLC9A1 SLIRP SLPI SMC1A SMC2 SMC4 SMIM22 SMIM24 SMIM5 SMS SNAP23 SNRNP25 SNRPB SNRPD1 SNRPD2 SNRPD3 SNRPE SNRPF SNRPG SNX33 SNX9 SOD1 SOX2 SOX21 SOX9 SPATS2L SPC24 SPC25 SPINK1 SPINT1 SPNS2 SPRY1 SPTAN1 SPTBN1 SPTSSB SQLE SQSTM1 SRF SRM SRP9 SRSF1 SRSF2 SRSF3 SRSF6 SRSF7 SSRP1 STC1 STK24 STMN1 STRAP SUPT16H SVIP SYF2 SYNCRIP SYTL2 TACC3 TACSTD2 TAGLN2 TAX1BP3 TCAF1 TCF19 TCF4 TCN1 TCOF1 TENT5A TES TESC TEX30 TFDP1 TFF1 TFF2 TFF3 TIMP2 TJP2 TK1 TM4SF1 TMA7 TMBIM1 TMED2 TMED3 TMEM106C TMEM147 TMEM181 TMEM45B TMEM54 TMEM59 TMEM97 TMPO TMT1A TNFRSF12A TNFSF9 TNS4 TOMM5 TOP2A TPI1 TPM1 TPM4 TPRKB TPX2 TRA2B TRIOBP TROAP TSPAN3 TSPAN8 TTK TUBA1B TUBA1C TUBA4A TUBB TUBB4B TUBG1 TXNL1 TXNRD1 TYMS UBA52 UBB UBE2C UBE2E3 UBE2N UBE2S UBE2T UBL3 UGCG UGT2B15 UHRF1 UPK1B UQCC2 UQCRH USP1 USP14 UST VAMP8 VCL VEGFA VIL1 VILL VIM VKORC1 VMP1 VSIG1 VSIG2 VSIR WBP2 WDR1 XPO1 XRCC5 YBX1 YOD1 YWHAH YWHAZ ZDHHC12 ZG16B ZNF503 ZWINT ZYX
Column: 41467_2022_33165_MOESM2_ESM.xlsx-2D_monolayers-List_of_gene_markers_characteristic_of_each_cluster_in_the_2D_monolayers
Caption: on the epithelial cell adhesion molecule (EpCAM), 3D organoids and 2D monolayers, and profiled **1**  Supplementary Dataset 1

Genes (389): ABHD3 ABLIM1 ACADVL ACTB ACTG1 ACTN4 AFDN AGR2 AHR AKR1C2 ALDH1A3 ALDH3A1 ANKRD12 ANKRD36C ANXA10 ANXA11 ANXA5 APOL1 APP APRT ASS1 ATP5F1D ATP5F1E ATP5MC1 ATP5MC2 ATP5MC3 ATP5ME ATP5MF ATP5MG ATP5MJ ATP5MK ATP5PF ATP5PO B4GALT1 BCAS1 BEX3 BHLHE40 BNIP5 BPIFB1 BRK1 BTF3 C12orf75 C19orf53 C1QBP CALM2 CAPN8 CCL20 CCL26 CCNL1 CD59 CD82 CDH1 CDKN1A CHCHD2 CKS2 CLDN1 CLDN18 CLDN23 CLDN4 COPS9 COTL1 COX5A COX6C COX7A2 COX7B COX7C COX8A COXFA4 COXFA4L3 CTNND1 CTSD CTSE CXCL8 CYP1B1 CYP3A5 CYSTM1 DAZAP2 DBI DNM2 DSP DUSP1 DUSP4 DYNC1H1 EEF1A1 EEF1B2 EEF1D EEIG1 EFNA1 EIF1 EIF3E EIF3K EIF5A ELF3 ENO1 ERBIN ERH ERO1A EZR F3 FABP5 FAM107B FAU FBLIM1 FDFT1 FLNA FLNB FTH1 FTL GADD45A GADD45GIP1 GALNT5 GAPDH GDF15 GGCT GKN1 GKN2 GOLM1 GPBP1 GPRC5A GPRC5B GPX2 GRN GSN GTF2I H2AZ1 HINT1 HLA-A HLA-B HMGA1 HMGB1 HMGN2 HMGN3 HNRNPA1 HOOK3 HSP90AB1 HSPA1A HSPA8 HSPB1 HSPD1 HSPE1 ID1 ID2 ID3 IFI27 ISG20 ITGB1 ITGB4 ITPR3 JUNB JUND JUP KLF2 KLF6 KRT18 KRT19 KRT7 LAMB3 LASP1 LDHA LDHB LDLR LGALS3BP LIPH LLGL2 LMO7 LPP LRRFIP1 LSR LYZ MACC1 MGLL MGST1 MICOS10 MIF MMP14 MSMO1 MT-CO1 MT-CO2 MT-CO3 MT-CYB MT-ND3 MT-ND4 MT-ND5 MT1E MT1F MT1G MT1H MT1X MT2A MUC1 MUC13 MUC5AC MUCL3 MXD1 MYH14 MYH9 MYL6 MYO6 MYRF MZT2B N4BP2L2 NACA NDRG1 NFKBIA NHP2 NME1 NPM1 OAZ1 OCLN OST4 PARD6B PARK7 PCLAF PCSK7 PFN1 PGC PLAUR PLXNB2 PNISR PNPLA2 PPA1 PPARD PPDPF PPIA PPIB PRDX2 PSAP PSCA PTMA PTTG1 QSOX1 RAB11FIP1 RACK1 RAN RANBP1 RASEF RFLNA RPL10 RPL10A RPL11 RPL12 RPL13 RPL13A RPL14 RPL15 RPL17 RPL18 RPL18A RPL19 RPL21 RPL22 RPL22L1 RPL23 RPL23A RPL24 RPL26 RPL27 RPL27A RPL28 RPL29 RPL3 RPL30 RPL31 RPL32 RPL34 RPL35 RPL35A RPL36 RPL36A RPL37 RPL37A RPL38 RPL39 RPL4 RPL41 RPL5 RPL6 RPL7 RPL7A RPL8 RPL9 RPLP0 RPLP1 RPLP2 RPS10 RPS11 RPS12 RPS13 RPS14 RPS15 RPS15A RPS16 RPS17 RPS18 RPS19 RPS2 RPS20 RPS21 RPS23 RPS24 RPS25 RPS26 RPS27 RPS27A RPS27L RPS28 RPS29 RPS3 RPS3A RPS4X RPS5 RPS6 RPS7 RPS8 RPS9 RPSA S100A14 S100A6 S100P SAT1 SCNN1A SDC4 SEC61G SEMA3B SERPINA1 SERPINB1 SFN SLC12A2 SLC25A5 SLC25A6 SLC9A1 SLIRP SLPI SNRPD1 SNRPD2 SNRPE SNRPF SNRPG SNU13 SOD1 SOX4 SPATS2L SPCS1 SPINK1 SPTBN1 SQSTM1 ST14 STK24 STMN1 SYTL2 TACSTD2 TAGLN2 TCF7L2 TCN1 TENT5A TESC TFF1 TFF2 TFF3 TIMM13 TJP2 TKT TM4SF1 TMA7 TMBIM1 TMEM258 TMPRSS2 TOMM7 TPM4 TPT1 TSPAN1 TSPAN3 TUBA1B TXN TXNRD1 UBA52 UBC UGCG UQCR11 UQCRB UQCRH UQCRQ VEGFA VMP1 VSIG2 WSB1 YBX1 ZFP36 ZNF292
Column: 41467_2022_33165_MOESM4_ESM.xlsx-Cluster_1_Pit_cell_prog_I-List_of_gene_markers_characteristic_of_cluster_1_Pit_cell_progenitors_I
Caption: 2a. After 6 h, cells were sorted based on GFP signal, resulting in the **3**  Supplementary Dataset 3

Paper: PMC9535007 (part 1 of 2)
